Paper: PMC6923402
Gene lists read by software from the paper's tables and supplementary files (Rummagene). Names were converted to human gene symbols, whatever the organism studied; row order is not kept.

Column: 41598_2019_Article_55954.nxml--gene
Caption: Table **2**  TopControl-assigned scores for 33 disease-associated genes and miRNAs reported in DisGeNET and HMDD databases that belong to the constructed TFmiR complete network for the BRCA dataset, see Table 1ESR2FOSE2F1ESR1JUNSTAT5AETS2TFAP2Ahsa-mir-21hsa-mir-146aWT1IFNB1FOXM1KITIL6FOXA1RARBTRERF1HEY2MEIS1NR2F6KRASARERBB2BRCA2AFPEGFRPDGFABRCA1PARP1CCND1PGRZEB1
Genes (31): AFP, AR, BRCA1, BRCA2, CCND1, E2F1, EGFR, ERBB2, ESR1, ESR2, ETS2, FOS, FOXA1, FOXM1, HEY2, IFNB1, IL6, JUN, KIT, KRAS, MEIS1, NR2F6, PARP1, PDGFA, PGR, RARB, STAT5A, TFAP2A, TRERF1, WT1, ZEB1
